Paper: PMC9795753
Gene lists read by software from the paper's tables and supplementary files (Rummagene). Names were converted to human gene symbols, whatever the organism studied; row order is not kept.

Column: 13073_2022_1149_MOESM1_ESM.docx-0-Tier_1
Caption: Genetics and Genomics and Association of Molecular Pathologists (ACMG/AMP) standards for sequence variant interpretation [**1**]  Additional file 1: Table S1. Tier 1 and Tier 2 gene lists. Table S2. Classified variants. Table S3. Classified suspicious VUS. Table S4. Severe phenotype characteristics used in monogenic disease score. Fig. S1. Reasons for additional genetic diagnoses
Genes (32): KCNE2, JUP, TNNT2, KCNH2, RBM20, TNNI3, DSG2, RYR2, PKP2, DSP, KCNQ1, DES, PRDM16, MYBPC3, ACTC1, TRDN, CASQ2, BAG3, TNNC1, PLN, TTN, DSC2, NKX2-5, SCN5A, TMEM43, TPM1, KCNE1, MYL2, MYL3, ACTN2, MYH7, LMNA

Column: 13073_2022_1149_MOESM1_ESM.docx-0-Tier_2
Genes (17): CALM3, CSRP3, FLNC, SCN5A, LDB3, JUP, DES, RBM20, NKX2-5, SCN1B, FHOD3, CALM2, CALM1, ACTN2, PLN, LMNA, ALPK3

Column: 13073_2022_1149_MOESM1_ESM.docx-1-Gene
Genes (34): PRDM16, FHOD3, TBX5, MYL3, MYL2, TMEM43, SOS2, TTN, NDUFB11, DES, RYR2, LMNA, NKX2-5, PKP2, MYBPC3, GLA, LAMP2, SCN5A, TPM1, TNNT2, CACNA1C, TNNI3, KCNH2, ACTN2, PRKAG2, PTPN11, RAF1, RIT1, DSP, MYH7, KCNQ1, RBM20, FLNC, FHL1

Column: 13073_2022_1149_MOESM1_ESM.docx-2-Gene
Genes (20): FLNC, MYBPC3, SCN5A, FHOD3, TBX5, RBM20, ALPK3, TNNT2, TNNI3, PKP2, DSG2, KCNH2, ACTC1, MYL3, MYH7, GLA, KCNE2, TPM1, PRKAG2, RYR2
